Source: Rummagene, which extracts columns of genes from supplementary tables. Genes are given as human symbols even where the study used another organism, and not in the table's order.

Genes (195): CLDN11, IGF2, AFMID, ANKRD40, TRIM59, TCTN2, TIMP3, FCN3, ANXA1, SPINT2, MYL9, RNF212, PGAM2, KCNE5, EDN3, HOXB9, TSPYL1, RREB1, STC1, EYA3, RASSF3, IGDCC4, AGMO, CD48, KRT19, MAL2, MSI1, S100A14, SBSPON, SERPINB9, AMFR, WIPF3, SDC4, VAMP8, TDRD12, PDE1A, ADAM17, CRABP1, CDX1, EPPK1, TCEA3, GLIPR1, ZPLD1, KCNJ2, RUNX2, MBOAT1, FAM76A, RHOF, SPINT1, XYLT2, CPNE8, MALL, LGALS12, DLX6, CSRP1, STRA6, APOL2, PI16, ZBTB32, AXL, HOXB13, TWIST1, C1orf56, EGFLAM, CDC42SE1, RIN2, DLK1, DSP, G0S2, CRYBA4, FGFBP2, HLA-B, TFF3, BGN, DES, C19orf33, PDLIM1, S100A2, SPC24, LEFTY2, DSC2, NUP155, TUBA4A, SFN, UBB, CACNA1A, S100A3, MMP23B, CYP26A1, ASB9, IFI16, RASGEF1B, HCK, KLK1, TBX15, CLDN4, CTSK, CDX4, COL1A2, ACTL8, STK17B, PLAU, LHX2, TRIM5, BST2, LYSMD1, NPSR1, GIGYF1, TNFRSF4, MDM4, EPCAM, CD52, CDA, HOXB1, BIRC7, WNT5A, TSPAN1, BCL10, HNF4A, TNNI3, TNFRSF18, SDR16C5, COL6A3, FANCD2, CARMIL1, GOLIM4, NHSL1, RGS13, RSPO3, WNT5B, LPIN3, OAS1, IQGAP3, CNOT9, SOX11, ZC3H4, B4GALT1, EIF2S3, PER2, P3H2, OCIAD2, R3HDM2, VSNL1, RNF135, GIMAP5, C2orf68, CRYBB1, LRRC75A, POSTN, HNRNPH1, SKIDA1, HRH2, TMEM176A, ELF3, MGLL, APOBEC3C, ABHD12B, ADIRF, PRAC1, CRB2, TH, PTPRR, HLA-DQB1, DOCK5, TOR1AIP2, DLX5, SLC7A4, IAH1, CXCL14, SOST, TRH, PKP3, F3, TMEM176B, CD74, CD44, GCA, NUDT19, SLC2A4, COL1A1, CAV1, PPP3CA, KANK4, KLHL30, MEST, SP5, EIF5AL1, PAQR7, S100A11, CAV2, MSX1, PTPRS, CLEC2A, NFASC, HES7
Column: 41467_2020_14312_MOESM5_ESM.xlsx-P53_Spheres-9_names
Caption: and then incubated in HBSS (Sigma) containing 1× trypsin (Sigma) at 37 °C for **2**  Supplementary Data 2

Genes (359): DPCD, DCUN1D5, PGK1, ESD, FSCN1, HNRNPF, NDUFB6, MGST1, BZW1, MLF2, VPS25, UBE2L3, ITGB3BP, ENO2, EIF5AL1, MRPL55, VPS29, RAB5C, COPS6, EIF1AY, TMSB15A, EIF4E2, RAB1A, DCTPP1, C14orf119, NDUFB3, SLC25A11, UBE2T, FARSB, SSB, LRRC41, DARS1, FDFT1, KPNA2, ACTR1A, WDR18, KIF22, OLA1, PSMD3, CSE1L, PRMT1, IDH3B, ECHS1, ARF4, EGFL7, HNRNPH3, SPCS2, PMPCA, DES, TMEM98, CTSC, TXNDC12, DDX5, XRCC6, EIF4A2, TALDO1, MRPS2, WDR54, ARL2, POLR2H, PSMD2, BEX1, RRM2, NDUFAF4, PSMC1, PFN2, SSR3, PTTG1, CCNB2, TXNIP, VRK1, BGN, ANXA1, UXT, MTCH2, ATP6V0B, MRPL47, STRA6, IER2, IMPDH2, HARS1, IMP4, ACOT13, TCEAL9, UQCC2, NDUFS4, VDAC1, FHL3, MGST2, TRAPPC4, ATIC, S100A10, HLA-A, MRPS9, CLDN11, PFDN2, MLLT11, CYBA, ITM2C, COX16, HLA-B, MAGED1, HNRNPH1, TFPI, RPF2, GLO1, SNRNP40, PSMB6, SCP2, AURKB, SNRPA1, FKBP3, HSPB1, MRFAP1, CHMP5, MRPL44, CSTF3, PAICS, NUDC, PLIN3, PPP2R1A, CCT5, MYL9, HSPA4, ATP6V1E1, SKIC8, C1orf56, DLX2, OLFML3, SLC16A3, PSMA5, PAIP2, IFITM2, CRABP1, CDK1, RNASEH2A, PDLIM4, CENPW, PCNA, S100A4, MCM7, HADHB, PRMT5, OAZ2, MED31, GALE, LSM2, PPIH, WDR83OS, NASP, EMG1, APOE, NQO1, TRIP6, CSNK2B, CCT4, COQ8A, DNAJC8, LYPLA2, UCHL1, SPATC1L, CAP1, TOMM40, LMNA, TAGLN2, MRPL13, PSMA3, DCPH1, ARC, GDI2, PSMA1, HNRNPM, MGST3, DRAP1, LSM3, PSMC4, TPM2, UBE2C, IFITM3, MEST, SUPT4H1, PTBP1, CDC42, NDUFC2, PSMB2, IDH1, BEX2, NDUFA12, RUVBL2, ANXA5, FKBP4, PA2G4, MAGED2, GRPEL1, CCT8, RPSA2, GSTO1, REXO2, SAMM50, BIN1, RPS27L, MSMO1, PIN4, EBP, SPAG7, EXOSC7, PRPS1, PSMB4, MYL12A, SNRPA, VDAC3, NDUFA8, DPY30, PRR13, CHCHD1, EIF5A, BIRC5, FDPS, TSN, NDUFAF3, UROD, CCNB1, SF3B5, CALM3, GABARAPL2, NUDT5, VCP, NDUFA6, RNH1, ELAVL1, GSTM3, SAE1, ANXA2, PDHA1, MDH1, TUBA1B, PSMC3, PFKP, CDC20, MYL12B, NDUFS2, MACROH2A2, CTPS1, LDHA, DMAC1, TMEM69, FKBP10, TIMP1, TUBB2B, TSLIG1, GYPC, PFDN4, CNN2, RAB34, NDUFA9, TUBB2A, TCEAL8, PSMD13, MTX1, MRPS6, PDHB, RUVBL1, MXRA8, CISD1, PPP4C, MRTO4, SNRPB2, DDIT4, SRP68, EMC6, POLR2G, SLC2A1, PGRMC1, S100A11, ECH1, S100A13, SKP1, COPS8, ADH5, STOML2, ATP1B3, MORF4L2, CDC42SE1, HAT1, CRABP2, COPZ1, GSN, TUBA1C, SNRNP70, PRDX6, KRT8, TMEM256, MRPL22, ACOT7, CAPZB, ARHGDIA, UBC, SMS, EIF6, PCOLCE, VKORC1, TMEM50A, CDC123, PHGDH, CNIH4, CDCA4, SUCLG1, CDC37, RAB11A, SERPINH1, ERI3, GNAI3, LGALS1, DLX5, NDUFV3, MMADHC, ACADVL, HDAC2, TIMM17B, AAMP, FASTKD4, SNRPD3, PPP1R7, DDX39A, PSME2, RAB7A, NDUFA10, TRAP1, TUBG1, IFI16, PRAME, PSMD14, NDUFA13, TXNDC9, DAD1, TUBB4B, PSMB3, EIF4A3, PSMD7, VPS28, PSAP, SNRPC, SPCS1, UBE2E3, TMBIM6, IGF2, FBLN1, MAD2L1, BTF3L4, PLK1, ILF2, DEGS1, RNF181, ISYNA1, ATG4B, PDLIM7, EMP3, PSMA4, MOB4
Column: 41467_2020_14312_MOESM5_ESM.xlsx-P53_Spheres-10_names
Caption: and then incubated in HBSS (Sigma) containing 1× trypsin (Sigma) at 37 °C for **2**  Supplementary Data 2

Genes (394): CASK, FREM2, PCDH9, AGT, ARC, NICOL1, KANK1, CREM, ZNRF1, CKLF, NINJ1, MAP2, MT3, BMP7, SIX1, CRYL1, S100A10, IGFBP2, LAMA5, FCRLA, S100A2, ASPNAT, IGFBP6, MUC12, RNF157, GAD1, TIAM2, ZNF664, CNTN1, NR1H2, IFNAR2, PITX1, NBL1, OLIG1, TSPAN31, HIPK2, ATP1B1, TSPAN3, JOSD2, TRIM8, ID4, IL1RAP, RAB3IP, SMARCA2, PLEKHB1, SCRG1, PTN, TSC22D4, FAM107B, CRIP2, CCZ1B, SHISA4, PURB, KIF1A, NUDT16, KLHDC8A, NSMF, KCNQ2, CLEC11A, LIMA1, MTCL2, MYC, FEZ1, ETV1, COMT, BLVRA, NAV1, MAP2K2, RETREG1, DPF1, TSC22D1, SELENON, ZNF704, ZNF524, BRI3, NR4A1, PRCP, KMT2C, PPP1R14C, KAZALD1, TAOK3, PURA, CKAP4, MT2A, CTSF, PRKCA, TTC3, ZNF680, CELF2, PKN1, TM4SF1, EMP2, SEMA3A, GPRC5B, SOX2, DMTN, MAPT, SOX5, QKI, SERPINE2, CREB5, MLC1, SOX10, SHF, PLEKHA2, ATP6V0E2, LGR6, ZEB1, SPATA6, LKAAEAR1, PCDH17, SOX6, BCAN, ATP2B1, SLC44A1, NLGN3, CERS1, DHCR7, CDC42EP5, NTRK3, TMEM121, PLLP, PTPRE, TRIM24, MXRA7, HOXC8, MYADM, CHST11, LEF1, MAP1A, CDH13, DHRS13, PRSS23, ZDHHC2, A2M, COL11A1, CSPG4, FAM181B, SUMF2, MYEF2, GDF15, SCRN1, TRIM47, HIP1, PODXL, NUAK1, NKX2-2, NGFR, PSD3, PDLIM3, NFIA, CRYAB, C12orf75, S100A1, PLAT, CTDSP2, NPW, NFIB, MT-ND3, CXXC5, STK17A, MARCHF9, TSPAN7, ATP1B2, SLC2A13, FAM131B, DCLK2, TGM2, MYLIP, RTN4RL2, CD59, ATCAY, MAP1LC3A, STMN3, AGRN, GPM6A, SLAIN1, COL11A2, CLDN11, CHCHD2, SFXN3, LMCD1, ARNT2, NHERF2, CADM4, GNG7, C1QL1, DNAJC15, APBA2, MCAM, KIAA1755, TIMP3, PDGFRA, ASIC4, KHDRBS3, LRRK2, TYRO3, CYRIA, SIRAL2, ITGA3, CDK2AP1, NFIC, NLGN4X, LTBP4, NCAM1, FABP6, SCARB2, ZNF677, TIMP2, CCDC106, PCSK1N, LYSMD2, LSP1, MMP16, B4GALT5, NPDC1, GOLM1, TCEA2, ITGA10, SNTB2, CAPN5, ORAI2, GPM6B, SEC11C, SYT17, NPAS3, AGAP2, TRIO, ITGAV, NLRP1, SYT11, TRIM7, HTRA1, PTPRZ1, PHLDB1, OLIG2, TRAF4, CARD19, CITED1, GNG2, CC2D1A, ID2, CLU, TXNRD2, GPX7, ADGRG1, MGAT5, PCMTD2, TENT5A, SCARA3, NOVA1, SLC27A1, LOXL3, CDKN2B, ZNF385A, CLIP2, GPR162, S100B, TNS2, ANXA1, ADGRB1, TTYH1, TMTC2, MIA, EPN2, SEL1L3, STARD13, JAG1, CTXN1, GAP43, RAB33A, PLP2, SEMA5A, AP1S2, REPIN1, MAGI2, SV2A, FHL1, NFIX, SH3D19, CSNK1E, PGAP1, IQGAP1, COL20A1, EMC10, RB1, CLSTN2, SOD3, COL9A3, EFS, ZNF883, DCX, NTRK2, IDS, CD82, PHLDA1, SYP, NCAN, IGFBP3, CD70, MFGE8, PJA2, GLIPR2, DENND2A, FXYD6, DOK1, FOXO1, LINGO1, IGFBP5, SLC35F1, PILRB, MAGEH1, LGI4, SLC39A6, EEF1A2, SPECC1, TAPBP, ADGRG6, CDKN2C, MMP2, TCAF1, GUCD1, GPC1, RLBP1, FAM3C, CDC25B, MAP3K1, RXRG, CHPF, DSEL, HAGH, CMTM5, BAALC, ARHGAP22, ABHD2, SLC48A1, CERS4, DIRAS1, COL6A1, CHRDL1, ZKSCAN1, AKNA, WSB2, TPPP3, VGF, NT5E, FBXL16, TRPM8, ARL4A, METRN, COBL, CDK4, MAP3K13, CGREF1, MIMS2, BCHE, CAVIN1, RCAN1, CTHRC1, S1PR2, LRP1, KIFC3, MARVELD1, MYT1, PHLDA3, UBALD2, ELN, APOD, SLCO4A1, NPAS2, NDRG2, MYO9B, ANKH, VAT1, INKA2, KIF21A, S100A4, SLC39A3, DBI, ST3GAL5, NIPAL3, ADAM19, ERBB3, CAMK2N1, IFITM3, TTC39C, GNE, CNTFR, PPFIBP1, SH3PXD2A, RPRML, ACAP3, CDKN2A, DIP2C
Column: 41467_2020_14312_MOESM5_ESM.xlsx-P53_Spheres-11_names
Caption: and then incubated in HBSS (Sigma) containing 1× trypsin (Sigma) at 37 °C for **2**  Supplementary Data 2

Genes (343): COX14, NUDCD2, RUNX2, BID, SPHK1, GSTZ1, PLP2, PITPNA, CHPT1, GOLGA4, RNF130, C2orf80, VTI1B, EI24, DYNC1I1, HPCAL1, UQCC5, IFI27, TMEM256, STX10, FIBP, HIKESHI, SOX9, RBMS1, FERMT1, ASRGL1, TXNL4A, FDX1, MAP3K20, MIEN1, HLA-A, POLD4, CHST2, SIVA1, EMD, CCDC34, MAPKAPK3, GLRX, HSPB1, ARPC1B, GNAI2, DNPH1, CDH19, TCF7L1, NDUFB1, PLAGL1, ENTR1, TMUB1, HLA-C, PPP1R1A, FAM217B, NFIC, NDUFB2, MAD2L2, POLE4, CAPN5, PDE1A, DDIT4, MYBPC1, BRI3, PSMB8, CMBL, DRAP1, LSR, MIMS2, CDC25B, TADA3, RPP25L, LYSET, GTPBP6, MRPS25, BRD7, CHCHD10, VMA21, MAD1L1, COXFA4L2, CYTL1, GNB2, UBA1, ACTN1, TAX1BP1, GCA, CD59, YIF1A, MRPL41, ARPC5, CTDNEP1, TSKU, CARHSP1, ALYREF, S100A4, CDCA7L, PRR7, PDGFRB, HLA-F, FGFBP2, PGP, CDKN2A, NPC2, TMEM163, PPP1R14B, CBR1, VMP1, SERPINB6, CA7, PTPMT1, MEGF10, SHOX2, PNKD, RPA3, AKR7A2, PRPSAP1, MKKS, TRIM22, TNFAIP6, SH3KBP1, HLA-B, FCGRT, CBR3, NDUFA12, MRPL36, TIMM10, CAST, PDLIM4, CCDC102B, VWC2, TOM1L1, RBCK1, ZDHHC24, MAZ, TMEM14A, USE1, CYLD, MRGBP, OXLD1, ESRRA, ATOX1, MEOX2, ADISSP, LGALS3BP, KRT10, NDUFA2, PRSS12, SMCO4, LRRC59, NDFIP1, COPS9, CCND1, EGFLAM, HMBS, CCDC112, NMB, NT5C3B, COA3, CDV3, AHNAK, DPYSL3, SERTAD4, CLTB, FZD5, TIMM8B, LIPA, ZNF385D, TPD52L1, BLOC1S1, MMP24OS, MCTS1, BHLHE40, NCBP2AS2, MRPS16, SCGB3A2, PPDPF, GANAB, FAM177A1, PSME1, NENF, KTN1, H1-10, CHST8, ANKRD36, DNAJC21, DGCR6L, HCFC1R1, LOX, TSR3, NME3, ARPC1A, HEBP2, KRAS, TWIST1, UQCC3, SH3BP5, PTP4A2, MYBL2, ISG15, CHLSN, TMEM123, ANAPC16, TBX15, BCAS4, AP2B1, CLEC2B, TAF10, PSMB9, SOCS1, MPG, GNAO1, PRRX2, MAP2K2, RNASEH2C, LMAN2, IDH1, SVIL, TSPO, DDAH1, CDKN3, ERBB3, ABHD14B, CARD16, HINT2, FCN3, NDUFAF8, NUDT8, YBX3, RNF145, CTTN, STAT3, TRPT1, TMEM167A, SPR, C5orf24, ITGB1BP1, FAM234A, NHERF1, EIF4A3, GRN, RNF187, IFI27L2, PDZD11, MLF1, SDHD, NBL1, CSK, NDUFA1, DHRS4L2, CLPTM1L, TK1, EGR1, LGALS12, RAB5IF, BCL7C, RTL8C, BBX, IGFBP4, BST2, PLLP, HLA-E, LAMA4, RGS13, GSN, DCXR, UBE2M, BPTF, PYCARD, TRAPPC1, CMTM6, NPSR1, MRPL11, CD44, STUB1, COPRS, FAM89B, MGAT1, SDHAF3, NQO1, H2AJ, GSTK1, PTPN18, LGALS1, NUDT1, TUSC2, SLC25A39, DNAJC19, SEPHS2, ENHO, RNASEH1, POLR2L, OAZ2, BTNL9, HMGB3, SERPINF1, COL3A1, RRAGD, IFI16, GNB1, HRAS, PPP1R14C, CTSC, ZNRD2, TPBG, ELP5, CYSTM1, ROMO1, B3GAT1, KGD4, NUDT22, COA4, SNF8, B2M, SNRNP25, SIAH2, HNRNPUL2, RTL8A, AK5, PID1, PEX5L, CCM2, FSTL1, DUS1L, NAA38, VCAN, GLRX5, HCK, NSA2, CMSS1, NHERF2, BLVRA, CISD3, DMAC1, SPOCK1, SRA1, MRPS33, TAP1, EMC9, TOX2, TCEAL4, TRIP6, TP53I13, MCRIP2, CALD1, RSRC1, LGALS3, CAVIN1
Column: 41467_2020_14312_MOESM5_ESM.xlsx-P53_Spheres-12_names
Caption: and then incubated in HBSS (Sigma) containing 1× trypsin (Sigma) at 37 °C for **2**  Supplementary Data 2

Genes (53): SPOCK1, ANTXR2, HSPA5, SREBF1, GZMM, RGS16, TGFBI, AMTN, CRISPLD1, LIN28B, PTPRG, TUBA1C, ANXA3, MT-ND6, PCDH7, ESYT1, ATP2A2, DDR2, SLC38A5, LIFR, ANLN, AKAP1, PLK2, NOTCH2, TOR4A, RIOK2, CPVL, LHX8, ZMPSTE24, DLK1, PAG1, CD109, DIRAS3, SLC7A2, EFNA5, CTSL, TFPI2, ADAM10, CD55, C1GALT1C1, TNFRSF8, PCSK5, AHCTF1, MET, PERP, CXADR, EMP1, STIM2, AQP3, GJA1, VLDLR, SLC30A1, HSPA13
Column: 41467_2020_14312_MOESM5_ESM.xlsx-P53_Spheres-14_names
Caption: and then incubated in HBSS (Sigma) containing 1× trypsin (Sigma) at 37 °C for **2**  Supplementary Data 2

Genes (320): NDFIP1, COL1A1, COL3A1, SHOX2, EVA1B, DDX3Y, PTGER3, CITED2, KDELR1, TRAP1, NUDT16L1, KLHDC8B, LGALS3BP, ZBED6, MMP14, RARS1, SPARC, CXorf38, COPB1, IDH1, APLP2, TFDP2, SRP68, PLD3, ISYNA1, NUCB2, DDAH2, IFT20, SDHA, SAT2, MXRA8, PDLIM2, TRPT1, POLD4, SSPN, SEC23A, CD44, PNRC1, SIGIRR, NDRG1, SERPINE2, CIRSR, ARID5B, LGMN, CRBN, AHCYL1, FAF2, CALU, SESN3, ATRX, MARCKS, GATAD1, S100A6, ELP2, CCPG1, ASS1, COPS4, QPRT, TCF12, LIPA, PAPSS1, CCNB1IP1, PFKL, COPA, IER3, DECR1, GABRA2, SNX6, KANK2, JUN, IDH2, MAGED2, BNIP3L, PBXIP1, CANX, STN1, HILPDA, YIPF3, EHD1, COPS2, PLTP, ITM2B, FBLN1, CYBA, FN1, FXYD5, ARMCX3, APP, TOX4, P4HA2, NFKBIA, USO1, PTGES, GPNMB, GADD45B, AP2A1, SLC38A5, PLEKHH3, BLVRB, GSTM3, ACBD3, SPATC1L, PLIN3, CHD2, CCNG1, ALDOC, KLHL24, DHCR7, INTS10, AKAP8L, TERF2IP, TSC22D3, NOA1, RPSA2, VMA22, NUPR1, CTSB, COL5A2, RCOR2, COPB2, ALDH7A1, FAM114A1, ZEB1, FAM43A, RBFOX2, TMEM101, IFIT1, FERMT2, SLFN5, MKRN1, ING4, TXNIP, DDIT4, PMM1, GPI, ANXA6, DDR2, CHN1, ZNF581, PGF, IGFBP7, HEXA, OS9, DHRS3, MACROD1, NAT14, NFKBIL1, MPI, TMEM59, BST2, KDELR3, SERINC3, IP6K2, PLCXD1, SWI5, DBP, PRSS12, RNF214, ARL6IP5, TGFBI, EMILIN1, SERPINH1, BSDC1, ZNF226, FDXR, LAMP1, MAGED1, HOOK2, RHOBTB3, HMGCL, BMP3, ZNF292, YIPF5, PPIL4, DPM3, RIOK3, ARMCX1, CD46, PFKM, COL11A1, PPFIBP1, FRMD6, ABHD14B, FABP3, PDE4DIP, SOSTDC1, TCEA3, ID1, NBR1, TAOK3, S100A16, IL11RA, SEPTIN6, GLUD1, RARG, SCRN2, RIPOR2, RGS3, SLC39A7, CA9, FHL3, PLS3, MTA3, LMAN1, DALRD3, DDX17, FOS, VASN, NUCB1, CSNK1D, PGRMC2, PCOLCE2, VGLL3, RTN3, LDB2, HDAC5, PDLIM4, LYPLAL1, CPE, PLOD1, SSBP2, PMPCA, IDH3G, IFI44, SERPINF1, UNC45A, NEU1, SLC2A3, ZKSCAN1, NES, PRRC1, DDIT3, GADD45A, ITM2C, P4HA1, SRPX, GNAI3, TOB2, ROBO2, LEO1, PARVB, ZCCHC7, DNASE2, IMMP2L, ZFAND5, PHLDA3, SEC31A, MYH10, GNAI2, DYNC1LI2, HERPUD1, COL6A2, BRINP3, SCFD1, PLIN2, APOBEC3C, TCAIM, MEF2C, SPON2, GOSR1, MDFI, ATP6AP2, CORO1B, IFRD1, CPNE3, RIT1, TMEM263, STING1, LAPTM4A, RUNX2, UBE2H, MSMO1, DUSP1, SH3BP5, UFL1, GOLGA2, BDH2, KDM5B, SNX2, MYL9, GRN, COG4, LETMD1, PCSK9, NIPSNAP1, COPG1, GSTA4, HADHB, VAT1, WASF2, PPP1R15A, HBP1, RNPEP, RNF114, FAM53C, HEXIM1, TMF1, HSPA5, EGFLAM, CFL2, PCOLCE, SYF2, LRATD1, HK1, CERCAM, HLA-E, NMD3, SNCG, SAMD11, GOLGB1, THG1L, VPS13D, CLK3, FNTA, RRAS, NRP2, RCN3, RIDA, SUCLG2, HPCAL1
Column: 41467_2020_14312_MOESM5_ESM.xlsx-PTEN_Spheres-0_names
Caption: and then incubated in HBSS (Sigma) containing 1× trypsin (Sigma) at 37 °C for **2**  Supplementary Data 2

Genes (280): FDX1, PAM16, UQCC3, CHAF1A, TDG, LMO4, STRADB, LRATD2, MYBL2, TMEM106C, SVIL, MRPL20, RRP15, POU3F1, CNRIP1, JMJD8, ORC6, STK39, SRGAP1, TMTC1, SIGMAR1, SGO1, TOMM40, CORO2A, PXMP2, STAMBPL1, CLN6, HMGB2, POLE3, COMMD7, BEND7, CENPU, UROS, FLOT2, ALOX5AP, SNRNP25, LSM10, MYEOV, SLC38A1, TCL1B, IMP3, TXNRD1, NR2F2, CLPTM1L, SIVA1, HELLS, HMGN2, GTSE1, USP1, GMNN, CHCHD3, HLA-C, SAC3D1, ARHGDIA, RPP25, IFITM2, RRP1B, CSMD1, HIGD1A, KLHL23, FOXC1, LYAR, EMC6, BATF3, POLR2L, BIRC5, DTYMK, ZNF22, DNMT1, LRR1, PSMB9, DYNLT1, SMC1A, CENPM, DNAJC9, GINS2, CDKN3, PSAT1, PRR13, UBE2C, TPX2, DYNC2I2, SEC11C, IFRD2, PSMG1, RBBP8, RANGRF, DEXI, PAXX, NRN1, CXADR, CKS2, TROAP, SSNA1, CTDSPL, CEP55, HIPK2, CHL1, TRA2B, DUS1L, ANTKMT, BAG2, CLMB, RAD51AP1, HRAS, NXT1, CMC2, SPC25, ITGAE, ATP1B1, APIP, HOXC9, MBD2, MRPL23, FAM241A, NDUFAF8, CDC20, VSNL1, ASF1B, DCTPP1, ODC1, CISD2, ANXA3, CENPF, CENPA, FABP5, RWDD4, TOP2A, PITPNC1, PPM1K, ALOX15, TMEM237, BOLA3, TMEM165, MKI67, TCF19, KIAA0040, UBE2S, E2F1, FOXP1, PBK, MT1X, C9orf40, TUBA4A, H2AX, PERP, PLLP, CD47, HLA-B, B4GALT2, FEN1, TPRKB, CNKSR3, VPS29, TIMM8B, TGFBR3L, CYCS, TEX30, GALNT18, CDC42BPA, EML4, BAG1, UBE2T, H1-10, THOC6, PTGES2, HOXC8, MAPKAP1, IVNS1ABP, CENPW, SLC44A1, ARFGEF3, ZWINT, RPRM, TECTA, BRD7, ZNF385D, PSMB10, PTPMT1, SLCO3A1, STC1, UFD1, EXOSC3, RAP1B, PTTG1, ALYREF, RRM2, SMYD3, CISD3, DYNC1I1, PRC1, SRSF6, HAGHL, HMCES, TUBB6, UTP11, NME1-NME2, STK26, NRGN, TUBB2A, CBX5, NSD2, NT5DC2, SLBP, MRPS11, HES7, CYSTM1, NOP56, TFDP1, DUSP4, ANAPC15, RRS1, BCL2L12, CENPK, RBM10, POLR3K, PGP, ATAD2, TPM1, TMEM51, HNRNPAB, RNASEH2B, MND1, BCAM, FOXA1, GLRX5, ZNF706, FJX1, PSMG4, DCLK1, EDN3, NFIA, BMERB1, COX17, MEA1, DHFR, NTHL1, ASPM, NUSAP1, TOMM5, HOXC6, SMC4, VWC2, TMEM147, H4C3, TPD52, EXOSC4, METRN, LIMCH1, LSR, COPS9, PITX1, HEBP2, MRPL34, PLA2G4A, DIRAS3, UCK2, HES6, ARPC5L, TUBG1, FRY, SPATS2L, PCLAF, SNX10, HSD17B13, PEG10, SNRPG, METTL21A, SH3KBP1, ATAD5, POP7, MYBPC1, TK1, EHF, TMPO, BCAP29, SRSF7, HMBS, CADM1, TSHZ2
Column: 41467_2020_14312_MOESM5_ESM.xlsx-PTEN_Spheres-1_names
Caption: and then incubated in HBSS (Sigma) containing 1× trypsin (Sigma) at 37 °C for **2**  Supplementary Data 2

Genes (303): DEPDC1, TRIP13, PPAT, RFC2, PFKP, PSMC2, FANCI, EIF5AL1, AURKB, MIS18A, KIF14, PCOLCE, NCAPD2, SGO1, CKAP5, KPNA2, ANLN, GADD45B, TMEM109, CDCA3, HMGB2, RAD21, CDCA2, SYPL1, NASP, PUF60, DHX15, NUF2, HMMR, RNPEP, MAD2L1, RCC1, MPHOSPH10, SNRNP70, PCNA, DKC1, APOBEC3B, CENPA, CKAP2, TK1, FZR1, LMNB1, ARHGAP11A, CDC20, PARVB, NEK2, HPGD, GTSE1, PPIF, ARF4, KIF2C, SLC43A3, RNF26, NAA15, MKI67, ISYNA1, GGH, ANXA6, KIF20B, PHGDH, NUDT1, FXYD5, MAGED1, MTHFD1, MARCKS, RRM2, CDCA4, PPP2R5C, SAE1, G2E3, DEPDC1B, CKS2, RAB32, CDCA8, RNASEH2A, RAD51AP1, CCNF, VCP, PTTG1, TOP2A, RPF2, CCNB2, NUP37, TUBB4B, BASP1, MZT1, CDCA7L, DHRS3, UPF3B, DNAJA1, PDHA1, MMP13, ACTN1, SACK1D, PSIP1, HMG20B, GART, CENPU, UBA1, EMP1, COQ8A, CENPE, CNDP2, STMN1, MCM3, PPP1R7, ZWINT, TUBA1C, WDR4, DERL1, SLC3A2, EXOSC8, WDR43, PSMD13, CKAP2L, NOP58, PIMREG, SMC4, RACGAP1, CCDC47, BLMH, IFI44, SHCBP1, NRP2, NCAPH, ANP32E, EXOSC7, PLK1, PFKL, ID1, CAV1, RRM1, REEP4, SPDL1, SERPINH1, SURF4, BACE2, TUBB6, PSRC1, MDH1, STIP1, GPN3, PRC1, CD55, UBE2C, PGM3, SNRNP48, HAT1, SDHA, KIF11, PARP2, HLTF, ARL6IP1, HMGB3, TROAP, WDR12, GOLIM4, SGO2, SPC25, MACROD1, UBE2T, LRR1, SLC38A5, BUB1B, CAPG, TWIST1, CENPF, RBBP7, CPE, DEGS1, GPSM2, ALDH7A1, FERMT2, KIF22, GOT1, H2AZ2, SPAG5, PBK, LGALS3BP, CHN1, SBNO1, GAL, S100A6, PRR11, RUMY4, IDH2, PRRX2, SMC2, RPA2, DIAPH3, BIRC5, MCM7, CDKN3, GNL2, MIS18BP1, NDC80, HACL2, COPB1, ARHGEF39, KIF15, GAS2L3, SMC3, KIF20A, TUBA1B, LBR, CEP55, SUN2, PTBP1, ATP2B1, TXNDC12, TCEA3, DDX39A, PCCB, CDC25C, SERPINF1, CTNNB1, TACC3, KNSTRN, RCN3, FBLN1, SKA2, COPB2, CDT1, LRRCC1, PSMD14, NUP93, APOBEC3C, DCAF13, UTP6, CENPW, SCAF8, KIF4A, CSE1L, TTK, CCNB1, CCDC34, CENPH, DCAF7, SRP68, PLIN3, UAP1, HACD3, IDH1, TNPO3, FH, NUSAP1, BUB3, SAR1A, INCENP, HSPA5, CDCA5, ERLIN1, NUCB2, PRNP, CYBA, AURKA, DBF4, TPX2, MT2A, IGFBP7, RNF114, WDR41, LMNB2, HSPA4, NUP35, HADH, EMP2, BUB1, DLGAP5, PTGES, TMBIM6, CALU, KIFC1, CDK1, RUVBL2, CBX1, ASPM, GMNN, ACTL6A, NDUFS1, NDFIP1, KIF23, MRPL39, DTYMK, SKA3, HP1BP3, IMMT, PLS3, TYMS, DYNC1LI1, RPA1, HJURP, PRPF18, EXOSC9, PCSK9, CENPM, EIF4A3, CCNA2, NCAPG, GLUD1, HEXB, DHCR7, UBE2S
Column: 41467_2020_14312_MOESM5_ESM.xlsx-PTEN_Spheres-2_names
Caption: and then incubated in HBSS (Sigma) containing 1× trypsin (Sigma) at 37 °C for **2**  Supplementary Data 2

Genes (242): SKAP2, RNF208, CLMB, PLAAT3, MT1X, NXPH4, FOXN3, KLF5, GPM6B, PNMT, TSGA10, EVA1C, GOLM1, S100A3, ADAMTS5, PPP1R1B, SLC25A37, METRN, UROS, HLA-F, SLCO3A1, SPARCL1, NFIA, PTP4A3, TPM1, CADM1, CTDSPL, KRT18, GALNT18, KIAA0040, CDK18, HOXA5, CYSTM1, CHST8, RAET1E, EFNA1, LOXL1, CTXN1, FGF1, CAVIN2, NPAS2, ALOX15, L3MBTL4, TNFAIP2, ARFGEF3, DLX1, DLGAP1, DPH6, CDC42BPA, RBM10, NGF, PID1, DLL3, HSD17B13, TMEM150A, CRIP1, DACH1, LY96, SEC11C, HOXC8, CNKSR3, PLAAT4, LONRF1, HIPK2, AGR2, SLC26A4, NOSTRIN, KBTBD8, CCDC102B, PITPNC1, EHF, STAMBPL1, ABHD6, SOX13, SLC7A11, RPH3AL, HOXC6, PPP2R2B, SLC38A1, NR2F2, S100P, BEND7, FBLIM1, HOXC9, PAG1, DIRAS3, NME1-NME2, SLCO4A1, SMOX, POU3F1, CD79B, TSC22D1, DUSP4, AKR1C3, TMTC1, MARCKSL1, RETREG1, ANXA3, SERPIND1, FAM20A, PDE5A, PERP, TFPI, SPHK1, ALPK2, GMDS, IFITM2, NAAA, MXD4, PCSK1N, DYNC1I1, RDH5, NPDC1, CXADR, VSNL1, CITED4, CUL4B, FOXP1, BMERB1, ZNF385D, TNFRSF21, ZNF462, TMEM51, POU2AF3, CREB3L1, PARD6A, IGFBP5, CELF2, TSPAN13, KCTD6, TFF3, PRAF2, CORO2A, ADGRL3, FAM89A, TUBA4A, PRR15L, ABCC3, DDAH1, MYEF2, CUX1, CSMD1, ECRG4, HOXD9, EPHX1, ATP8B1, KCNE4, LYSMD2, BCAM, KIAA1217, TLE2, GLRX, FOXA1, AZGP1, KRT8, ANKRD36C, GRIA4, SNX10, CHL1, ANK2, FLOT2, ATP1B1, BATF3, OSMR, TENM1, TLE6, DIPK1C, VWC2, SLC43A2, DCLK1, SELENBP1, G6PD, SOBP, GRINA, ABCA3, CRIP3, RAPGEF5, ICA1, SDC4, RPRM, AJUBA, COL11A2, SHROOM3, LEMD1, EFNB2, CCL2, TMEM171, RALGPS2, IFITM1, TM7SF2, RARRES1, EMID1, PODXL2, PSMB10, FOXC1, FAM241A, FJX1, RBPMS, MTSS1, KCNJ2, CAMK2B, SGK1, ALDH3A1, MAP4K1, RAMP2, LRATD2, GABRR1, SFRP1, CEBPD, FRY, DLX2, TCL1B, MYEOV, STK39, RAB20, PAM16, MAGI2, ACTG2, TPD52, EDN3, GLCCI1, TM4SF1, PLCH1, STC1, EPS8L2, HHAT, NEDD4L, F12, SMYD3, TMTC4, EBF1, PAX5, CERK, RASSF8, RBM47, ANKRD36, PROM1, AKR1C1, UBALD1, TRAF5, SRGAP1, PDE8B
Column: 41467_2020_14312_MOESM5_ESM.xlsx-PTEN_Spheres-3_names
Caption: and then incubated in HBSS (Sigma) containing 1× trypsin (Sigma) at 37 °C for **2**  Supplementary Data 2

Paper: PMC6987220 (part 2 of 3)
